Gene lists read by software from the paper's tables and supplementary files (Rummagene). Names were converted to human gene symbols, whatever the organism studied; row order is not kept.

Genes (296): A2M, ABCA7, ACACB, ACKR1, ACTA1, ACTN4, ADAMTS1, ADAMTS4, ADAMTS9, ADCYAP1R1, ADGRV1, AGER, AKR1A1, ALAS2, ALPL, AMZ2, ANKRD22, APOBEC3H, AQP1, ARC, ARHGAP31, ARRB1, ATAD2B, ATIC, ATP1A2, ATP8A2, AVPR1A, B4GALT5, BAG3, BCL2L12, BHLHE22, BLM, BPIFB1, C1QTNF1, C1orf167, C3, C6orf136, CA4, CALHM6, CAMK2N1, CASKIN2, CCL20, CCN4, CD93, CDC42EP2, CDH5, CDKL5, CEACAM6, CEMIP2, CFTR, CHCHD10, CHI3L2, CHST3, CLEC3B, CNR1, COL3A1, COPE, CR2, CSF3, CSRNP1, CX3CL1, CXCL11, CXCL2, CXCL3, CYP1A1, CYP1B1, CYTL1, DENND11, DGKG, DHRS4L2, DIPK1B, DLL1, DLL4, DMBT1, DMKN, DNASE1L3, DUSP1, DUSP6, ECE1, EDN1, EFNB2, EGR1, EGR3, EIF3CL, EPAS1, EPHA2, ESAM, ETS2, F2RL3, F5, FAM107A, FAM110D, FAM133B, FAM222A, FAM241A, FANCI, FAP, FCGR1A, FGD5, FKBP5, FLNC, FLT1, FOS, FOSB, FOSL1, FOSL2, FOXC1, FUT1, FUT8, GARRE1, GBP2, GIMAP6, GNLY, GPR4, H1-2, H2AC6, H2AC8, H2BC11, H2BC5, H2BC8, HAS1, HBA1, HBA2, HBB, HLA-DQB1, HLA-DRB1, HLA-DRB5, HMOX1, HMSD, HRC, HRK, HSPA12B, HYAL2, IER2, IER5L, IFNG, IGF1, IGFBP5, IHO1, IL12RB2, IL18R1, IL1A, IL1B, IL4R, IL6, INHBB, ISLR, ITGA6, ITGB8, ITPRIP, JAG1, KCNK3, KDM6B, KIAA2012, KLF2, KLF4, KLHL33, KRT7, KRT80, LGI1, LGI3, LOXL1, LRG1, LUC7L3, LUM, LYVE1, MAFF, MAML1, MASP1, MB, MCAM, MCF2L, MDM2, MEI1, MEOX1, MEOX2, MFN1, MMP2, MMP23B, MMRN2, MOXD1, MSMB, MT1M, MXRA8, MYC, NAALADL2, NDRG2, NEURL1B, NFATC1, NFKBIA, NFKBIZ, NGLY1, NKG7, NPR1, NPR3, NR1H3, NR4A1, OMG, OPRM1, OSBPL10, PATL2, PCDH1, PCDH19, PCDH9, PCDHA10, PCDHB9, PDE10A, PEAR1, PECAM1, PEG10, PGC, PIGR, PIK3R3, PKD1L1, PLAAT4, PLEKHA3, PLEKHG1, PLIN1, PLIN4, PNP, PODXL, POU5F1, PRRX1, PSKH1, PSORS1C1, PSPH, PTGFRN, PTPRB, RAMP3, RASA4, RECQL4, RGPD2, RHOB, RND1, ROBO4, RPS6KA5, RSPH10B2, RSPO2, S1PR1, SCN1A, SCN4B, SEMA3F, SEMA3G, SEMA4C, SHISA9, SIK1, SIX4, SKAP1, SLC15A1, SLC25A25, SLC38A5, SLC40A1, SLC6A4, SLCO2A1, SLCO4A1, SMYD3, SNX27, SP6, SPMIP5, SPRY4, SREK1IP1, SRL, ST8SIA5, STAB1, STC1, STEAP4, SULT1B1, TACR1, TAL1, TAMALIN, TCAP, TEK, TEKT3, THBD, THBS2, TIPARP, TNFRSF10D, TNFSF12-TNFSF13, TNFSF13B, TOP2A, TPH1, TRAPPC5, TTC14, TTN, UBE2C, UPF2, UTRN, VWF, WNK4, WNT2B, XIRP1, ZBTB8B, ZFP36, ZNF28, ZNF850, ZSCAN22
Column: mmc2.xlsx-SAD-Unnamed_0

Genes (299): A2M, ABCA7, ACACB, ACKR1, ACTA1, ACTN4, ADAMTS1, ADAMTS4, ADAMTS9, ADCYAP1R1, ADGRV1, AGER, AKR1A1, ALAS2, ALPL, AMZ2, ANKRD22, APOBEC3H, AQP1, ARC, ARHGAP31, ARRB1, ATAD2B, ATIC, ATP1A2, ATP8A2, AVPR1A, B4GALT5, BAG3, BCL2L12, BHLHE22, BLM, BPIFB1, C1QTNF1, C1orf167, C3, C6orf136, CA4, CALHM6, CAMK2N1, CASKIN2, CCL20, CCN4, CD93, CDC42EP2, CDH5, CDKL5, CEACAM6, CEMIP2, CFTR, CHCHD10, CHI3L2, CHST3, CLEC3B, CNR1, COL3A1, COPE, CR2, CSF3, CSRNP1, CX3CL1, CXCL11, CXCL2, CXCL3, CYP1A1, CYP1B1, CYTL1, DENND11, DGKG, DHRS4L2, DIPK1B, DLL1, DLL4, DMBT1, DMKN, DNASE1L3, DUSP1, DUSP6, ECE1, EDN1, EFNB2, EGR1, EGR3, EIF3CL, EPAS1, EPHA2, ESAM, ETS2, F2RL3, F5, FAM107A, FAM110D, FAM133B, FAM222A, FAM241A, FANCI, FAP, FCGR1A, FGD5, FKBP5, FLNC, FLT1, FOS, FOSB, FOSL1, FOSL2, FOXC1, FUT1, FUT8, GARRE1, GBP2, GIMAP6, GNLY, GPR4, H1-2, H2AC6, H2AC8, H2BC11, H2BC5, H2BC8, HAS1, HBA1, HBA2, HBB, HLA-DQB1, HLA-DRB1, HLA-DRB5, HMOX1, HMSD, HRC, HRK, HSPA12B, HYAL2, IER2, IER5L, IFNG, IGF1, IGFBP5, IHO1, IL12RB2, IL18R1, IL1A, IL1B, IL4R, IL6, INHBB, ISLR, ITGA6, ITGB8, ITPRIP, JAG1, KCNK3, KDM6B, KIAA2012, KLF2, KLF4, KLHL33, KRT7, KRT80, LGI1, LGI3, LOXL1, LRG1, LUC7L3, LUM, LYVE1, MAFF, MAML1, MASP1, MB, MCAM, MCF2L, MDM2, MEI1, MEOX1, MEOX2, MFN1, MMP2, MMP23B, MMRN2, MOXD1, MSMB, MT-CO1, MT-ND1, MT-ND5, MT1M, MXRA8, MYC, NAALADL2, NDRG2, NEURL1B, NFATC1, NFKBIA, NFKBIZ, NGLY1, NKG7, NPR1, NPR3, NR1H3, NR4A1, OMG, OPRM1, OSBPL10, PATL2, PCDH1, PCDH19, PCDH9, PCDHA10, PCDHB9, PDE10A, PEAR1, PECAM1, PEG10, PGC, PIGR, PIK3R3, PKD1L1, PLAAT4, PLEKHA3, PLEKHG1, PLIN1, PLIN4, PNP, PODXL, POU5F1, PRRX1, PSKH1, PSORS1C1, PSPH, PTGFRN, PTPRB, RAMP3, RASA4, RECQL4, RGPD2, RHOB, RND1, ROBO4, RPS6KA5, RSPH10B2, RSPO2, S1PR1, SCN1A, SCN4B, SEMA3F, SEMA3G, SEMA4C, SHISA9, SIK1, SIX4, SKAP1, SLC15A1, SLC25A25, SLC38A5, SLC40A1, SLC6A4, SLCO2A1, SLCO4A1, SMYD3, SNX27, SP6, SPMIP5, SPRY4, SREK1IP1, SRL, ST8SIA5, STAB1, STC1, STEAP4, SULT1B1, TACR1, TAL1, TAMALIN, TCAP, TEK, TEKT3, THBD, THBS2, TIPARP, TNFRSF10D, TNFSF12-TNFSF13, TNFSF13B, TOP2A, TPH1, TRAPPC5, TTC14, TTN, UBE2C, UPF2, UTRN, VWF, WNK4, WNT2B, XIRP1, ZBTB8B, ZFP36, ZNF28, ZNF850, ZSCAN22
Column: mmc2.xlsx-SAD-Unnamed_6

Genes (54): AATF, ATF2, ATOH8, BMAL2, CBFB, CREB1, CTNNB1, E2F3, EBF4, EPAS1, ERG, ESRRA, ETV6, FOXA1, FOXJ1, FOXM1, GABPA, GOLGB1, HDAC1, HNRNPAB, KLF3, KLHL6, MAFG, MYNN, MYPOP, NFYA, NR2C1, PAX9, RB1, RFXANK, SIX4, SLC30A9, SNAPC2, SNAPC5, SOX15, SPI1, SUPT4H1, TAF10, TAF6, TAL1, TCF3, TEAD4, TRIM28, UHRF1, USF2, VAV1, YBX1, ZBTB48, ZNF148, ZNF215, ZNF444, ZNF446, ZNF606, ZNF639
Column: mmc6.xlsx-Plan1-elements

Genes (33): AATF, ATF2, CBFB, CREB1, E2F3, ESRRA, ETV6, GABPA, GOLGB1, HDAC1, HNRNPAB, KLF3, KLHL6, MAFG, MYNN, MYPOP, NFYA, NR2C1, RB1, RFXANK, SLC30A9, SNAPC2, SNAPC5, SUPT4H1, TAF10, TCF3, TRIM28, USF2, YBX1, ZBTB48, ZNF148, ZNF446, ZNF639
Column: mmc5.xlsx-A549_MOI2-Regulon

Genes (28): AATF, ATF2, CBFB, CREB1, ESRRA, ETV6, GABPA, GOLGB1, HDAC1, HNRNPAB, KLF3, KLHL6, MAFG, MYNN, NFYA, NR2C1, RB1, RFXANK, SLC30A9, SNAPC2, SNAPC5, SUPT4H1, TAF10, TAF6, TCF3, TRIM28, YBX1, ZNF639
Column: mmc5.xlsx-A549_MOI_0_2-Regulon

Genes (34): BATF2, BCL6, CBFB, CREB5, CSRNP1, E2F1, E2F2, E2F6, E2F8, EGR1, EPAS1, ESRRA, FOXM1, HMGA1, HNRNPAB, IRF1, JUND, MAFF, NFKB2, NKX2-1, PTTG1, SIX2, SLC30A9, SNAPC2, STAT1, STAT4, TAF12, TP53, UHRF1, ZGPAT, ZNF213, ZNF263, ZNF367, ZNF394
Column: mmc5.xlsx-Vero_24h-Regulon

Genes (77): AATF, ATF2, BATF2, BCL6, CEBPD, CEBPG, CREB3, CREB5, CSRNP1, DACH1, E2F1, E2F2, EBF3, EBF4, EGR1, ELF3, ESRRA, ETV4, FOXJ2, FOXM1, FOXO4, GTF2H4, HES6, HMGB2, HSF4, IRF1, IRF4, JUND, L3MBTL4, LEF1, LZTR1, MAFF, MNX1, MRTFA, MTA1, MXD1, NFKB1, NFKB2, NFYA, PAX8, PAX9, PLAGL2, PPARG, PTTG1, PURA, RARA, RFX3, RFXANK, RXRB, SIX2, SMAD7, SNAPC2, SOX2, SPI1, SPIB, STAT1, STAT4, TCF19, TCF25, TCF3, TCF4, TP53, TRIM28, TSC22D2, TSC22D4, UHRF1, WT1, YBX1, ZBED1, ZBTB48, ZGLP1, ZGPAT, ZNF213, ZNF26, ZNF267, ZNF367, ZNF500
Column: mmc5.xlsx-Vero_48h-Regulon

Genes (29): AATF, ATF2, CTNNB1, EBF4, ESRRA, FOXA1, FOXJ1, GABPA, GOLGB1, HDAC1, MAFG, PAX9, RFXANK, SIX4, SNAPC2, SNAPC5, SOX15, SPI1, SUPT4H1, TAF10, TCF3, TRIM28, USF2, VAV1, YBX1, ZBTB48, ZNF444, ZNF446, ZNF606
Column: mmc5.xlsx-Swab-Regulon

Genes (6): ATOH8, BMAL2, EPAS1, ERG, TAL1, TEAD4
Column: mmc5.xlsx-SAD-Regulon

Paper: PMC9877318 (part 2 of 2)
